Paper: PMC10815924
Source: Rummagene, which extracts columns of genes from supplementary tables. Genes are given as human symbols even where the study used another organism, and not in the table's order.

Column: ijms-25-00743.nxml-Table_1-Marker
Genes (7): CD14, CD19, CD34, NGFR, NT5E, PTPRC, THY1
